Paper: PMC9090837 (part 1 of 3)
Source: Rummagene, which extracts columns of genes from supplementary tables. Genes are given as human symbols even where the study used another organism, and not in the table's order.

Column: 41467_2022_30207_MOESM10_ESM.xlsx-Fig_6-Unnamed_1
Genes (18): ARHGEF7, CERT1, CIRSR, CRLS1, DHODH, DNAJC8, GPATCH1, NHLRC2, NRBP1, RAB21, SMG1, SMG9, SQLE, TIMMDC1, TRAF2, TRUB2, VIRMA, WRAP53

Column: 41467_2022_30207_MOESM10_ESM.xlsx-Fig_6-Unnamed_3
Genes (39): ADCY9, ARMH3, ATP11A, BAP1, BRD2, CAMSAP3, CFAP53, CHTOP, COMMD10, COQ4, CRB2, DDX42, DENND4C, DENR, DHX35, DPM1, EIF3H, EXOC3L2, FHIP1A, FRYL, GTPBP3, HM13, KIFBP, L3MBTL2, MED23, NADK2, NDUFB8, NEK9, NUBPL, PGAP2, PIGF, PIGL, PITRM1, PSPH, PTH1R, RPGRIP1L, SETD5, SLC25A20, VPS33B

Column: 41467_2022_30207_MOESM10_ESM.xlsx-Supplementary_Fig_6-Supplementary_Fig_6d
Genes (176): ABLIM1, ACAT2, AFG3L2, ANAPC13, ANLN, ATP6V1E1, ATXN10, BANP, CAPRIN1, CCDC174, CCDC187, CCNA2, CCND1, CHMP6, CHORDC1, CHRNA9, CMIP, CNOT3, COA7, CPEB4, CSNK1D, CTCF, CTNNB1, CYP51A1, DDAH1, DHFR, DHX15, DLG5, DNAJC13, DNM1L, DOCK1, DYNLL1, EBNA1BP2, EEF1A1, EGFR, EIF2S2, EMSY, ENSA, EPHA3, ERCC2, ETNK2, ETV1, EVI5, EXO1, F2RL1, FADD, FAF1, FBL, GART, GATA2, GIPC1, GNB1L, GRHL2, H2BC11, H3-4, HLCS, HMGA1, HMGCS1, HNRNPA0, HSD17B1, HSPE1, ICE1, ISYNA1, JUN, JUND, KCMF1, KDM2A, KDM8, KLF6, KLHL29, KPNB1, KRT1, KRT18, LIN52, LRRC37A3, MAP3K1, MDM4, MECR, MFHAS1, MOCS2, MRPL23, MRPL33, MRPS12, MTG2, MYH9, MYT1L, NAPA, NEK7, NUP93, OSBPL3, PABIR1, PABPC4L, PAK2, PARVA, PDE4DIP, PDIA4, PGS1, PIAS4, PLK4, PLXND1, PNPT1, POP4, PPA1, PPP1CB, PPP1R12A, PPP6R3, PRMT7, PRPF31, PSMD12, PSMD4, PSMG4, PTGR2, PWP2, PXN, RAB37, RAPGEF1, RARS1, RBBP8, RCOR1, RFC3, RGS4, RIOK1, RNF20, RPS21, RPS3, SAA1, SAE1, SEC22B, SEH1L, SEL1L, SETDB1, SIPA1L2, SKA2, SKP2, SLC6A6, SMARCC2, SMC3, SMURF2, SND1, SNRPE, SPTSSA, SREBF2, SRRM1, SRSF1, SUPT3H, TBCE, TCEAL9, TEAD1, TEAD4, TFDP1, TNS3, TOMM40, TOP1, TP53I3, TPM1, TRAF2, TRIB1, TUBB8, TUBGCP2, TUBGCP3, TXNRD1, UBA1, UMPS, VAPA, VCL, VPS33A, WDR18, WDR41, XRCC3, XRCC5, ZBTB35, ZFHX3, ZFP36L1, ZNF407, ZNF488, ZNF675

Column: 41467_2022_30207_MOESM10_ESM.xlsx-Supplementary_Fig_6-Unnamed_1
Genes (88): ABLIM1, ATXN10, CCDC174, CCDC187, CCND1, CMIP, COA7, CPEB4, CSNK1D, CTNNB1, CYP51A1, DDAH1, DLG5, DYNLL1, EGFR, EMSY, EPHA3, ETNK2, ETV1, EVI5, F2RL1, FADD, FAF1, GATA2, GIPC1, H2BC11, H3-4, HMGA1, HSD17B1, ICE1, ISYNA1, JUN, JUND, KDM2A, KLF6, KRT1, KRT18, LRRC37A3, MFHAS1, MOCS2, MRPL23, MYH9, NEK7, PABIR1, PABPC4L, PAK2, PARVA, PDIA4, PIAS4, PLXND1, PPP6R3, PRMT7, PTGR2, PXN, RAB37, RARS1, RBBP8, RCOR1, RGS4, SAA1, SEC22B, SEL1L, SETDB1, SIPA1L2, SKP2, SLC6A6, SMARCC2, SMURF2, SPTSSA, SREBF2, TCEAL9, TEAD1, TEAD4, TFDP1, TNS3, TP53I3, TPM1, TRAF2, TRIB1, UMPS, VAPA, VCL, VPS33A, WDR41, ZFHX3, ZFP36L1, ZNF488, ZNF675

Column: 41467_2022_30207_MOESM10_ESM.xlsx-Supplementary_Fig_6-Unnamed_2
Genes (23): CTCF, ETV1, GATA2, GRHL2, HMGA1, JUN, JUND, KLF6, MYT1L, PIAS4, RCOR1, SETDB1, SMARCC2, SREBF2, TEAD1, TEAD4, TFDP1, ZBTB35, ZFHX3, ZFP36L1, ZNF407, ZNF488, ZNF675

Column: 41467_2022_30207_MOESM10_ESM.xlsx-Supplementary_Fig_6-Unnamed_3
Genes (16): CPEB4, CTNNB1, DLG5, EGFR, EVI5, GATA2, HSD17B1, PARVA, PLXND1, PXN, SAA1, SKP2, TEAD1, TNS3, TPM1, ZFHX3

Column: 41467_2022_30207_MOESM10_ESM.xlsx-Supplementary_Fig_6-Supplementary_Fig_6i
Genes (149): ABAT, ABHD12B, ACAA2, ACOT4, ADGRL2, AK4, ALDOC, ANKRD44, ANO7, AQP3, ARHGAP23, ASB13, ASS1, ATP6V1B1, B3GNT7, BACE1, BLNK, CA12, CAPG, CAVIN1, CCDC69, CDA, CDC25C, CEACAM1, CGN, COLEC12, CTSH, DDX43, DLC1, DMD, DOCK5, EBI3, ECI2, ECM1, EDNRB, EFNA1, EFNA4, EGR1, EMP2, ENO3, EPB41L5, ETHE1, EXTL2, FAHD2B, FANCE, FBLN1, FGFBP2, FN1, FOS, GALM, GLI3, GPR161, GSTO1, HAVCR1, HLA-G, HSD11B2, HSD3B1, HSPA2, IDH1, INPP5F, IPMK, ITGA5, ITGB8, ITM2C, ITPR3, KCNK1, KCTD12, KHDC1, KLK6, KRT14, KRTCAP3, LDAF1, LEPR, LMCD1, LOXL2, MANBA, MBOAT2, MERTK, MET, MICA, MICB, MITF, MLLT11, MYLIP, NEIL2, NFYB, NIPSNAP1, NMRK2, NYNRIN, OCIAD2, OLFML1, OLFML2A, OSMR, P2RY2, P4HA1, PALM3, PCDH1, PCSK5, PDGFA, PDZD2, PHACTR1, PHF6, PLAC8, PLP2, PPM1H, PRCP, PRPS1, PRSS8, RAB3B, RABGAP1L, RHOU, RNF24, RTBDN, SCCPDH, SCPEP1, SEC23A, SERPINB7, SERPING1, SFXN3, SH3D19, SLC12A3, SLC16A5, SLC2A10, SLC9A7, SMARCA1, SORD, SOWAHC, SPTLC2, STAT6, STEAP1B, STK33, STON1, TBC1D4, TCEA3, TEAD1, TFPI, THSD7A, TLE2, TMEM164, TNS1, TRIM47, WDR72, XAGE3, ZBTB42, ZFP57, ZNF391, ZNF395, ZNF723, ZNF98

Column: 41467_2022_30207_MOESM10_ESM.xlsx-Supplementary_Fig_6-Unnamed_7
Genes (226): AADAT, ABCA12, ABCC2, ABCG1, ACSS3, ACTA1, ACTG2, ADAMTS20, ADAP2, ADCK2, ADGRE2, ADRA2B, AJUBA, ALDH1A3, ALOXE3, AMOTL2, AMPD3, ANGPT4, ANKH, ANO5, APOBEC3C, APOBEC3H, ARHGEF37, ASB2, ATOSA, ATP6V0A4, BAG3, BBS9, BCL2, BLVRA, CAMK2N1, CAV2, CBR1, CCKBR, CCND1, CD74, CDK6, CDKN1A, CELF2, CERS6, CFAP57, CGB2, CGB7, CGNL1, CHAC1, CITED2, CLCA2, COL12A1, CPNE8, CSMD1, CTSE, CYFIP2, CYP1A1, CYP1B1, CYP2C18, CYSRT1, DDIT3, DDIT4, DHRS2, DPPA3, DTX2, EFNA5, EHD3, ELAPOR1, ELL, ELL2, ENPP4, ENPP5, EPHX2, ESAM, ETV7, FAS, FBXO16, FEZ1, FGD3, FIBCD1, FOSL1, FST, FZD10, GABRQ, GAL3ST1, GALC, GALNT2, GCNA, GCNT1, GHR, GNB4, GRIP2, H2AC25, H4C8, HAPLN1, HAS3, HDGFL3, HEPH, HEY1, HIPK2, HOMER2, HUNK, ID3, INHA, INSL4, IQGAP2, IRS1, ITGA1, IVD, KIAA0040, KLLN, KRT17, KYNU, LAPTM5, LHB, LIF, LPCAT1, LRRCC1, MAGEC2, MAST4, MCAM, MDFI, MGAT1, MGMT, MOCOS, MPZL2, MPZL3, MRGPRX1, MUC15, MYEOV, MYO5C, MZB1, NCF4, NDN, NECTIN1, NETO2, NOSTRIN, NOTCH1, NPPB, NR4A1, NRP1, NUPR1, OAS3, OSBPL1A, OSR2, OTUB2, OTULINL, P3H2, PADI4, PCDHGB5, PCGF5, PDK3, PDLIM3, PER3, PGCKA1, PGF, PHYH, PHYHIP, PHYHIPL, PITX1, PLA2G2A, PLCD1, PLEKHG4B, PLEKHH3, PLPP3, PLXDC2, PMEL, PPARGC1B, PROM1, PROM2, PRR9, PRSS23, PSG11, PTGER3, PTPN21, RAB3C, RAB40B, RAP1B, RASAL1, RGS3, RIT2, RND3, S1PR1, SACK1F, SBSN, SDC3, SEC11C, SEMA3G, SEMA6D, SERTAD1, SIGLEC14, SIRPA, SLC27A2, SLC34A2, SLC38A3, SLC52A1, SMPDL3B, SNAP91, SORBS1, SPATA13, SRPX, ST6GALNAC2, SULF2, TAGLN, TBC1D16, TBC1D3B, TET2, THBS1, TIMP3, TIPARP, TLCD1, TMEM184B, TMT1A, TNFAIP2, TP53I3, TREM1, TREML2, TRIM38, TRIML1, TRPV2, TRPV6, TTC39C, UNC5B, USH1C, VSIR, ZC2HC1C, ZIK1, ZMYM6, ZNF423, ZNF595

Column: 41467_2022_30207_MOESM10_ESM.xlsx-Supplementary_Fig_6-Unnamed_11
Genes (134): ADGRL2, ALG14, AMOT, ASCC3, ATXN10, AXIN2, BARX2, BOD1, C4orf33, CA10, CAGE1, CBR4, CCNDBP1, CCNYL1, CD47, CDC42EP3, CDYL, CEACAM1, CHMP2B, CLDN22, CLIC5, COL4A2, CYBRD1, CYP26A1, DBX1, DCAF5, DDX20, DHX15, DHX40, DOCK9, EFCAB10, EGFR, EHBP1, EIF2AK4, EMILIN2, ERCC6, ERVMER34-1, FAM156A, FHL2, FILIP1, FOXJ2, GATA3, GATB, GIMD1, GJA5, GLRX3, GPATCH11, HIP1R, HMHB1, ICAM2, IGFBP3, IGFBP7, IKZF2, KCNMA1, KLHL4, LBH, LIFR, LINGO2, LPCAT1, LRCH1, LRRFIP1, LZTS1, MAPK4, MDFIC, MGAT3, MGAT4A, MINDY2, MPZL1, MYLK3, MYO16, NUAK1, OBP2B, OR5P3, PARVA, PCSK5, PDGFC, PEPD, PIGS, PLXNA1, POLE4, PPP2R3A, PPP2R5A, PRPS1L1, PTGER4, PTK2B, PTPRJ, PUDP, RAD23B, RAP1A, RAP1GAP2, RASA1, RASGRF2, RASSF10, RBPMS, RIPK2, ROCK1, ROR1, RPA4, SATB1, SCN2A, SDK1, SEMA5A, SERPINB7, SERPINE2, SLC12A2, SLC16A6, SLC39A10, SLC9A9, SLITRK6, SMAD5, SNTB1, SOX9, SPRY1, STS, STX6, SYDE2, SYT16, TMEM106A, TNFSF18, TNR, TNS1, TPM1, TUT7, UBASH3B, USP43, WDR11, WDSUB1, YTHDC1, YWHAZ, ZC3H12C, ZFAT, ZNF431, ZNF519, ZNF730

Column: 41467_2022_30207_MOESM10_ESM.xlsx-Supplementary_Fig_6-Unnamed_14
Genes (12): BSPH1, FIGNL1, FRG2B, HS3ST3B1, HSD17B3, KLF8, MUC3A, NPHP4, NRARP, SLC7A4, SPRY1, THBS2

Column: 41467_2022_30207_MOESM10_ESM.xlsx-Supplementary_Fig_9-Unnamed_6
Genes (121): ADA2, ALG1, ALG8, ATP6V1A, BRCA1, BRIP1, BUB1, BUB1B, C1QBP, CASP10, CCDC174, CEP57, CLTC, COMT, COX14, COX15, CTCF, DHPS, DNA2, DNM1L, DNM2, EBP, ERCC2, ERCC3, EXOSC9, FANCA, FARSB, FDXR, FOXRED1, GATB, GATC, GFPT1, GMPPB, GP1BA, GPHN, HNRNPK, HSPA9, IBA57, LAGE3, LARS2, LTBP3, MAD2L2, MAP2K2, MAPK1, MKS1, MRPS22, NDUFA1, NDUFA11, NDUFA6, NDUFAF1, NDUFAF3, NDUFAF4, NDUFB10, NDUFB11, NDUFB9, NDUFS2, NDUFS8, NDUFV1, NIPBL, NUP107, NUP133, NUP88, NUS1, OPA1, PAFAH1B1, PARS2, PDSS2, PEX16, PKHD1, POLR3A, POR, PTCD3, PTPN11, PUF60, RAD21, RAD51, RAD51C, RNF113A, RPL10, RPL11, RPL15, RPL18, RPL27, RPL35, RPL35A, RPS10, RPS15A, RPS17, RPS19, RPS24, RPS27, RPS28, RPS7, RRAS2, SARS2, SERPINC1, SF3B4, SHOC2, SKIC3, SLC25A1, SLX4, SMC1A, SMC3, SMG9, SMN1, SNRPB, SON, STK11, TBC1D24, TBCD, TIMMDC1, TP53RK, TRAIP, TSFM, UBA1, UBA5, UROS, USP7, VCP, WDR4, WDR73

Column: 41467_2022_30207_MOESM10_ESM.xlsx-Supplementary_Fig_9-Unnamed_7
Genes (25): A2ML1, AMER1, CDKN1C, COL11A1, COL5A2, EPHB4, GLDN, GREB1L, IL1RN, KCNB1, KIF5C, LOX, LRP5, MYL1, NECAP1, NODAL, PRKG1, SLC12A3, SMARCAD1, SNRPN, SPAG1, SYCP3, TP53, UBE2A, WDR35

Column: 41467_2022_30207_MOESM10_ESM.xlsx-Supplementary_Fig_9-Unnamed_9
Genes (126): ABCB7, ALG1, ALG8, ARCN1, ATP6V1A, ATP6V1E1, BCS1L, BRCA1, BRIP1, BUB1, BUB1B, CDC45, CDT1, CEP57, CKAP2L, COG4, COMT, CTC1, CTU2, DKC1, DLL3, EMG1, ERCC2, ERCC3, EXOSC9, FANCA, FDFT1, FOXRED1, GATB, GATC, GFM1, GINS1, GMNN, HES7, IBA57, KDM6A, LAGE3, LARS2, MAD2L2, MAPK1, MCM5, MKS1, MRPS25, NCAPG2, NDUFA1, NDUFA11, NDUFA6, NDUFAF1, NDUFAF3, NDUFAF4, NDUFAF8, NDUFB10, NDUFB11, NDUFB9, NDUFS2, NDUFS8, NDUFV1, NHP2, NIPBL, NOP10, NPM1, NSDHL, NUP107, NUP133, NUP88, NUS1, ORC6, PARN, PCDH12, PDHB, PDSS2, PET100, PLK4, PNPT1, POLA1, POLE, POLR3A, PPP1R15B, PRKDC, PTCD3, PTPN11, PUF60, RAD21, RAD51, RAD51C, RBBP8, RBM10, RNASEH2A, RNF113A, RPL10, RPL11, RPS19, RTEL1, RTTN, SCO1, SDHA, SDHB, SDHD, SEC61A1, SF3B4, SKIC2, SKIC3, SLX4, SMARCC2, SMC1A, SMC3, SNRPB, SON, STN1, TBCE, TIMMDC1, TINF2, TP53RK, TRAIP, TRAPPC11, TSFM, TUBGCP4, TUFM, UQCRFS1, USB1, WDR4, WDR73, WRAP53, XPR1, XRCC4, YY1

Column: 41467_2022_30207_MOESM10_ESM.xlsx-Supplementary_Fig_9-Unnamed_10
Genes (11): ARID2, CDC6, CDKN1C, GATA4, HHAT, KIF5C, NODAL, PTDSS1, SNRPN, SOX4, TGDS

Column: 41467_2022_30207_MOESM10_ESM.xlsx-Supplementary_Fig_9-Unnamed_12
Genes (20): SOCS3, SP1, SPINT2, SS18, SSR1, SSR3, STAG1, TBX20, TFEB, TGFBR3, TLE3, TNKS, UBE2L3, UGGT1, VPS33B, VPS4B, WDFY3, WNT2, ZNF568, ZWILCH

Column: 41467_2022_30207_MOESM10_ESM.xlsx-Supplementary_Fig_9-Unnamed_23
Genes (10): TLE3, TNKS, UBE2L3, UGGT1, VPS33B, VPS4B, WDFY3, WNT2, ZNF568, ZWILCH

Column: 41467_2022_30207_MOESM7_ESM.xlsx-hTSC-Unnamed_0
Caption: I. Library construction was performed using the SMARTer Directional cDNA Library Construction Kit (Clontech, 63**4**)  Supplementary Data 4
Genes (375): AADAT, ABAT, ABCA12, ABCC2, ABCG1, ABHD12B, ACAA2, ACOT4, ACSS3, ACTA1, ACTG2, ADAMTS20, ADAP2, ADCK2, ADGRE2, ADGRL2, ADRA2B, AJUBA, AK4, ALDH1A3, ALDOC, ALOXE3, AMOTL2, AMPD3, ANGPT4, ANKH, ANKRD44, ANO5, ANO7, APOBEC3C, APOBEC3H, AQP3, ARHGAP23, ARHGEF37, ASB13, ASB2, ASS1, ATOSA, ATP6V0A4, ATP6V1B1, B3GNT7, BACE1, BAG3, BBS9, BCL2, BLNK, BLVRA, CA12, CAMK2N1, CAPG, CAV2, CAVIN1, CBR1, CCDC69, CCKBR, CCND1, CD74, CDA, CDC25C, CDK6, CDKN1A, CEACAM1, CELF2, CERS6, CFAP57, CGB2, CGB7, CGN, CGNL1, CHAC1, CITED2, CLCA2, COL12A1, COLEC12, CPNE8, CSMD1, CTSE, CTSH, CYFIP2, CYP1A1, CYP1B1, CYP2C18, CYSRT1, DDIT3, DDIT4, DDX43, DHRS2, DLC1, DMD, DOCK5, DPPA3, DTX2, EBI3, ECI2, ECM1, EDNRB, EFNA1, EFNA4, EFNA5, EGR1, EHD3, ELAPOR1, ELL, ELL2, EMP2, ENO3, ENPP4, ENPP5, EPB41L5, EPHX2, ESAM, ETHE1, ETV7, EXTL2, FAHD2B, FANCE, FAS, FBLN1, FBXO16, FEZ1, FGD3, FGFBP2, FIBCD1, FN1, FOS, FOSL1, FST, FZD10, GABRQ, GAL3ST1, GALC, GALM, GALNT2, GCNA, GCNT1, GHR, GLI3, GNB4, GPR161, GRIP2, GSTO1, H2AC25, H4C8, HAPLN1, HAS3, HAVCR1, HDGFL3, HEPH, HEY1, HIPK2, HLA-G, HOMER2, HSD11B2, HSD3B1, HSPA2, HUNK, ID3, IDH1, INHA, INPP5F, INSL4, IPMK, IQGAP2, IRS1, ITGA1, ITGA5, ITGB8, ITM2C, ITPR3, IVD, KCNK1, KCTD12, KHDC1, KIAA0040, KLK6, KLLN, KRT14, KRT17, KRTCAP3, KYNU, LAPTM5, LDAF1, LEPR, LHB, LIF, LMCD1, LOXL2, LPCAT1, LRRCC1, MAGEC2, MANBA, MAST4, MBOAT2, MCAM, MDFI, MERTK, MET, MGAT1, MGMT, MICA, MICB, MITF, MLLT11, MOCOS, MPZL2, MPZL3, MRGPRX1, MUC15, MYEOV, MYLIP, MYO5C, MZB1, NCF4, NDN, NECTIN1, NEIL2, NETO2, NFYB, NIPSNAP1, NMRK2, NOSTRIN, NOTCH1, NPPB, NR4A1, NRP1, NUPR1, NYNRIN, OAS3, OCIAD2, OLFML1, OLFML2A, OSBPL1A, OSMR, OSR2, OTUB2, OTULINL, P2RY2, P3H2, P4HA1, PADI4, PALM3, PCDH1, PCDHGB5, PCGF5, PCSK5, PDGFA, PDK3, PDLIM3, PDZD2, PER3, PGCKA1, PGF, PHACTR1, PHF6, PHYH, PHYHIP, PHYHIPL, PITX1, PLA2G2A, PLAC8, PLCD1, PLEKHG4B, PLEKHH3, PLP2, PLPP3, PLXDC2, PMEL, PPARGC1B, PPM1H, PRCP, PROM1, PROM2, PRPS1, PRR9, PRSS23, PRSS8, PSG11, PTGER3, PTPN21, RAB3B, RAB3C, RAB40B, RABGAP1L, RAP1B, RASAL1, RGS3, RHOU, RIT2, RND3, RNF24, RTBDN, S1PR1, SACK1F, SBSN, SCCPDH, SCPEP1, SDC3, SEC11C, SEC23A, SEMA3G, SEMA6D, SERPINB7, SERPING1, SERTAD1, SFXN3, SH3D19, SIGLEC14, SIRPA, SLC12A3, SLC16A5, SLC27A2, SLC2A10, SLC34A2, SLC38A3, SLC52A1, SLC9A7, SMARCA1, SMPDL3B, SNAP91, SORBS1, SORD, SOWAHC, SPATA13, SPTLC2, SRPX, ST6GALNAC2, STAT6, STEAP1B, STK33, STON1, SULF2, TAGLN, TBC1D16, TBC1D3B, TBC1D4, TCEA3, TEAD1, TET2, TFPI, THBS1, THSD7A, TIMP3, TIPARP, TLCD1, TLE2, TMEM164, TMEM184B, TMT1A, TNFAIP2, TNS1, TP53I3, TREM1, TREML2, TRIM38, TRIM47, TRIML1, TRPV2, TRPV6, TTC39C, UNC5B, USH1C, VSIR, WDR72, XAGE3, ZBTB42, ZC2HC1C, ZFP57, ZIK1, ZMYM6, ZNF391, ZNF395, ZNF423, ZNF595, ZNF723, ZNF98

Column: 41467_2022_30207_MOESM7_ESM.xlsx-STB-Unnamed_0
Caption: I. Library construction was performed using the SMARTer Directional cDNA Library Construction Kit (Clontech, 63**4**)  Supplementary Data 4
Genes (1648): ABAT, ABCA3, ABCA5, ABCC2, ABCD4, ABLIM2, ABR, ABTB2, ACAA2, ACACA, ACAD8, ACADM, ACADS, ACAN, ACBD4, ACBD6, ACD, ACE2, ACER1, ACER3, ACKR3, ACLY, ACOT2, ACOT4, ACOT7, ACOT9, ACOXL, ACP2, ACP3, ACP5, ACSBG1, ACSBG2, ACSL1, ACSL5, ACSS3, ACVR1B, ADAM19, ADAMTS20, ADCK1, ADGRE2, ADHFE1, AFAP1L1, AGA, AGBL5, AGPAT1, AGPAT2, AGPAT4, AGXT2, AIFM2, AIG1, AK5, AKAP1, AKIP1, AKIRIN2, AKNA, AKR1A1, AKT1, ALDH1L2, ALDH4A1, ALDH6A1, ALDH7A1, ALK, ALOX12B, ALOX5, ALS2CL, AMFR, AMOT, AMZ2, ANGPT2, ANGPT4, ANK1, ANK3, ANKDD1A, ANKMY2, ANKRD33, ANKRD39, ANKRD52, ANKRD6, ANTXR2, ANXA1, ANXA11, ANXA3, AP2A2, AP2B1, AP4S1, APBB3, APH1B, APIP, APMAP, APOB, APOBEC3C, APOC1, APOL1, APOL2, APOL6, APOLD1, AQP3, ARF5, ARFGEF3, ARFRP1, ARHGDIA, ARHGEF16, ARHGEF19, ARHGEF35, ARHGEF37, ARHGEF5, ARHGEF9, ARL2, ARMCX3, ARMCX6, ARMH3, ARSA, ARSB, ARSD, ASAP3, ASB2, ASH2L, ASPH, ASTE1, ATAD3B, ATG10, ATOSA, ATP1A1, ATP1B1, ATP1B3, ATP2B1, ATP2B3, ATP2C2, ATP6V1C2, ATPAF1, ATXN10, ATXN2, AURKA, B2M, B3GALT4, B3GNT7, B4GALT7, BABAM2, BAG2, BAZ2B, BBS4, BCAS4, BCAT1, BCAT2, BCCIP, BCKDHB, BCL7A, BDH1, BDKRB2, BEST1, BEX2, BEX3, BIN2, BLOC1S5, BLTP2, BLTP3A, BLVRB, BMAL1, BMAL2, BMPR1A, BORA, BRDT, BRI3BP, BTBD1, BTBD19, BTBD3, BTG2, BYSL, C10orf90, C12orf75, C12orf76, C17orf75, C1orf21, C2CD3, C2orf72, C8G, C8orf58, C9orf72, CA12, CA2, CACNA2D3, CALHM3, CALM2, CALR, CAMK2D, CAMTA2, CAPG, CAPN12, CAPN14, CAPN2, CAPN5, CASP10, CAST, CAT, CAV2, CBFA2T3, CBR4, CBX2, CCDC136, CCDC138, CCDC174, CCDC25, CCDC32, CCDC34, CCDC71, CCDC82, CCDC9, CCDC9B, CCK, CCL28, CCL5, CCN1, CCNA1, CCNB1, CCNI, CCPG1, CCRL2, CD200, CD58, CD69, CDA, CDADC1, CDC37L1, CDC42BPA, CDC6, CDH12, CDH3, CDH4, CDIP1, CDK16, CDK5RAP2, CDK7, CDKN1A, CDKN1C, CDX2, CEACAM1, CELA1, CELF3, CENPT, CENPU, CEP120, CEP164, CEP170, CEP70, CERS2, CES2, CFAP251, CFAP57, CFL2, CFLAR, CGB1, CGB2, CHAC2, CHD9, CHFR, CHMP3, CHMP4B, CHRM5, CIB1, CIPC, CIRBP, CIZ1, CKB, CKMT1A, CLCA2, CLCC1, CLDN1, CLEC7A, CLGN, CLIC5, CLNK, CLPTM1L, CLU, CMC1, CMKLR2, CNOT8, CNP, COL21A1, COL27A1, COL4A2, COL4A3, COLQ, COQ4, CORO2A, COXFA4, CPA2, CPA4, CREB3, CREB3L1, CREB5, CREBBP, CRISPLD1, CRY2, CRYL1, CRYZL1, CSH1, CSH2, CSHL1, CSMD1, CSTF2T, CSTF3, CTDSP1, CTNNB1, CTNS, CTPS2, CTRB2, CTSZ, CXCL11, CXXC5, CYB5R2, CYFIP1, CYLD, CYP19A1, CYP1A1, CYP1B1, CYP24A1, CYP2C18, CYP2C9, CYREN, CYRIA, CYSTM1, DACT2, DAG1, DAP, DAPK1, DCAF7, DCBLD1, DCLRE1A, DCLRE1B, DDB2, DDIT3, DDX31, DDX46, DDX60, DENND6A, DERA, DET1, DGCR6, DGCR6L, DGKD, DGKI, DGLUCY, DHRS3, DHRS9, DIO1, DIO2, DISP1, DKC1, DLGAP2, DLX5, DMD, DNA2, DNAJC14, DNHD1, DNMT3L, DNPEP, DOCK11, DOCK8, DOCK9, DPH2, DPH5, DPYSL2, DRAM1, DRC11, DSP, DTD1, DTX3L, DTX4, DUSP6, DUSP8, DUSP9, DYNC1LI1, DYNC2I1, DYNC2LI1, E2F8, EBI3, EBNA1BP2, ECT2, EDA2R, EFCAB7, EGFL7, EHD3, EID1, EIF2AK4, EIF4E1B, EIF5AL1, ELMO2, ELOVL3, ELOVL6, ELOVL7, EMC9, EMP2, ENDOU, ENO1, ENO2, ENOX2, ENPP1, ENPP4, ENTPD4, ENTPD5, ENTPD6, ENTR1, EOGT, EPB41L2, EPB41L3, EPB41L4B, EPHA2, EPHB4, EPM2AIP1, EPN2, EPPK1, EPSTI1, ERAP1, ERCC6, ERGIC1, ERICH1, ERMAP, ERVFRD-1, ERVH48-1, ERVMER34-1, ESD, ESPL1, ESRP2, ESYT1, ETHE1, EXO1, EXT1, EXTL3, FADS2, FADS3, FAIM, FAM117A, FAM171B, FAM20A, FAM217B, FAM219A, FAM3B, FAM76B, FAR2, FASN, FBLN1, FBN2, FBP1, FBXL4, FBXO44, FBXO45, FBXW11, FBXW4, FBXW8, FCHSD1, FCHSD2, FCSK, FEM1B, FER, FER1L5, FES, FGF12, FGFRL1, FHL2, FIBCD1, FICD, FKBP14, FKBP4, FKBP9, FLII, FLT4, FMNL2, FN1, FNIP2, FOSB, FOXJ2, FOXO4, FPGT, FRMD6, FST, FSTL1, FUT3, FUT8, FXR1, FXYD3, FZD3, FZD6, GAA, GABARAPL1, GABRE, GADD45A, GAL3ST4, GALNS, GALNT2, GALNT3, GALNT7, GAMT, GAR1, GARIN1B, GAS7, GATA3, GBE1, GBGT1, GBP1, GBP2, GBP3, GCC1, GCDH, GCLM, GCN1, GCNT1, GDA, GDF15, GDPD3, GEMIN2, GEMIN7, GINS3, GJA5, GJB3, GLB1, GLB1L3, GLCE, GLDC, GLDN, GLI3, GLIPR2, GLT8D1, GLT8D2, GNA12, GNAL, GNB1L, GNB5, GNE, GNL3, GNPDA1, GNPNAT1, GNPTAB, GNS, GOLGA1, GOLM1, GOLM2, GP9, GPAT3, GPATCH11, GPATCH4, GPD2, GPNMB, GPR4, GPRC5A, GPT2, GPX8, GRAMD1B, GRAMD2B, GRAP2, GRHL3, GSS, GSTA4, GSTK1, GSTM3, GSTO1, GSTP1, GSTZ1, GTF2H2, GTF2I, GTF2IRD2, GTPBP2, GUCA1B, GYG2, H1-3, H1-6, H3C6, H4C14, H4C16, H4C8, H6PD, HADH, HAGH, HBE1, HDAC11, HDAC5, HDAC6, HDGFL3, HERC5, HERC6, HEY1, HEYL, HINT1, HIP1, HIP1R, HIVEP1, HK2, HLA-DRB1, HLF, HLTF, HMGA1, HMGB2, HMGCL, HMGCS1, HMOX2, HNRNPLL, HOMER2, HPCAL1, HPDL, HPF1, HPN, HPRT1, HPS1, HS6ST1, HSD11B2, HSD17B1, HSD17B14, HSD17B7, HSD3B7, HSH2D, HSPA14, HSPA1B, HSPA4L, HSPA9, HSPB9, HTATIP2, HTRA4, HYCC1, IAH1, ICA1, ICAM1, ID4, IFI35, IFIH1, IFIT2, IFIT3, IFITM2, IFITM3, IFT56, IFT57, IGF2BP2, IGFBP6, IGSF5, IGSF8, IKBKE, IL15, IL1RN, IL27RA, IL2RB, IL32, IL6R, IL6ST, ING1, INO80, INPP5E, INPP5F, INPPL1, INSL4, INTS2, IP6K3, IPPK, IQANK1, IQCB1, IRAG1, IRF1, ISG15, ISG20, ISM2, ISYNA1, ITGA1, ITGA2, ITGAV, ITGB4, ITIH5, ITPA, ITPR2, ITPR3, ITPRIP, ITPRIPL2, ITSN2, IVD, JADE1, JAZF1, JUND, KANTR, KAT2A, KCNA7, KCNH5, KCNK6, KCNN4, KCNS3, KCTD12, KDM7A, KHNYN, KIAA1549L, KIAA1586, KIAA1671, KIF13A, KIF15, KIF21A, KIF21B, KIF27, KIFBP, KISS1, KIZ, KLB, KLC2, KLF8, KLHDC8B, KLHL22, KLHL29, KLHL30, KLHL9, KLRG1, KMO, KMT2A, KRT10, KRT14, KRT15, KRT16, KRT17, KRT19, KRT23, KRT34, KRT80, KYNU, LAMB1, LAMB2, LAMB3, LAMC1, LAMC2, LAMP3, LANCL1, LAP3, LATS2, LBHD1, LCA5, LCN2, LEP, LEPR, LGALS1, LGALS13, LGALS14, LGALS16, LGALS3, LGR4, LHB, LHFPL2, LIFR, LILRB3, LIMCH1, LIPT1, LITAF, LLGL2, LMBR1L, LMF2, LNPEP, LPCAT1, LPIN3, LRP10, LRP6, LRP8, LRRC15, LRRC32, LRRC8C, LSM11, LTBP1, LVRN, LY6D, LYN, LYRM1, LYZL2, LZTR1, MACIR, MAD2L2, MAGEA8, MAL2, MAN1A2, MAN1C1, MAN2A1, MAN2B1, MAP1B, MAP3K5, MAP4K4, MAPK13, MAPK3, MAPK4, MAPK8, MAPK8IP2, MAPKAPK3, MARCKS, MARS2, MAST4, MBNL1, MBNL2, MBP, MBTD1, MCRIP1, MCRIP2, ME2, MEAK7, MED30, MED9, MEGF9, MEMO1, METTL25, MEX3D, MFHAS1, MIA2, MICALL2, MICB, MIEF2, MIEN1, MISP3, MLF1, MLLT3, MLXIP, MME, MMP14, MMP20, MOB3B, MOCOS, MOCS1, MOCS2, MORN3, MORN4, MOV10, MPC1, MPDZ, MPHOSPH6, MPHOSPH9, MPP1, MPP3, MPPE1, MPZL2, MPZL3, MR1, MRAP2, MRAS, MROH6, MRPL14, MSMO1, MST1, MSX2, MT1E, MT2A, MTAP, MTG1, MTLN, MTMR7, MTMR9, MTNR1B, MTRFR, MTUS1, MX2, MXD1, MYBPH, MYCN, MYD88, MYEOV, MYH14, MYH6, MYH7, MYO18B, MYO5C, MYOF, MYORG, MZB1, NAA15, NAA38, NANP, NAPRT, NATD1, NAV1, NAV2, NAXE, NBN, NBPF10, NBPF14, NBPF19, NBPF26, NBPF8, NCCRP1, NCEH1, NCF2, NCKIPSD, NCOA2, NCOA5, NCOA7, NDC1, NECAP1, NEK3, NEURL1, NF2, NFE2, NFIC, NIBAN1, NIFK, NLRP7, NMB, NME1, NMNAT2, NMRK1, NMRK2, NOL3, NOL6, NOP16, NOP2, NOSTRIN, NOTCH1, NOTCH2, NOX4, NPFFR2, NPIPB2, NPL, NQO2, NR1H4, NRK, NRXN3, NSF, NSUN7, NT5DC4, NT5E, NTF4, NTN1, NUAK2, NUDT1, NUDT12, NUDT2, NUF2, NUFIP2, NUMB, NUP58, NUPR1, OASL, OCIAD2, OCRL, ODC1, OGDH, OLFML2A, OPN3, OPTN, ORC1, ORMDL2, OSGIN2, OTUD1, OVOL1, OXA1L, P2RY2, P4HA2, PABPC1L, PAEP, PAIP1, PAIP2B, PAK3, PALLD, PAN2, PANK1, PAPSS2, PARM1, PARP1, PARP10, PARP14, PARP4, PARP8, PASK, PCCA, PCDH1, PCDH11X, PCK2, PCYT2, PDCD4, PDCL3, PDE6D, PDGFA, PDGFB, PDIA3, PDIA4, PDK3, PDLIM2, PDZD8, PEA15, PELI1, PELI2, PELI3, PER1, PEX11A, PGAP6, PGC, PGP, PHACTR2, PHACTR4, PHF1, PHF11, PHF13, PHF20, PHF7, PHGDH, PHLDA1, PHLDB1, PHYHIP, PIK3AP1, PIM1, PINLYP, PIP4K2A, PIP4K2B, PIP4P2, PIP5K1B, PIPOX, PJA1, PKD2, PKN1, PLAAT5, PLAC1, PLAGL1, PLAU, PLCL2, PLD2, PLEC, PLEK2, PLEKHF1, PLEKHG5, PLEKHJ1, PLEKHO2, PLK3, PLOD1, PLOD2, PLPP1, PLS1, PLTP, PLXNA1, PLXNA2, PLXNA3, PMEL, PMP22, PNKD, PNP, PNPLA1, PNPLA4, PNRC1, POF1B, POGK, POLK, POLL, POLM, POLR1G, PON1, PON2, POP5, POSTN, PPIC, PPIE, PPM1B, PPM1D, PPM1K, PPM1N, PPP1R15A, PPP1R18, PPP1R21, PPP1R3B, PPP2R5C, PPP4R1, PRAME, PRDM9, PRDX1, PREX1, PRICKLE2, PRKAB2, PRKACB, PRLR, PRNP, PRPS2, PRR9, PRRG1, PRSS16, PRSS8, PRUNE2, PRXL2C, PSEN2, PSG2, PSG7, PSG8, PSMB10, PSME1, PSORS1C1, PTDSS2, PTGER3, PTGES, PTK2B, PTPMT1, PTPN21, PTPN22, PTPN9, PTPRB, PTPRR, PTPRS, PTPRU, PXK, PXN, PYCR1, PYGB, QDPR, R3HCC1, RAB11FIP1, RAB11FIP2, RAB22A, RAB33B, RAB3D, RAB7B, RACGAP1, RAD23A, RAD51B, RAP1B, RASA2, RASD1, RASEF, RASL11B, RASSF6, RASSF8, RBKS, RBM25, RBM38, RBM41, RBM47, RBMX, RCAN1, RCBTB1, RCL1, RCN1, RDX, REEP6, REST, RETREG1, RFTN2, RFX2, RGMA, RGS10, RGS16, RHBDD1, RHBDF2, RHCG, RHNO1, RHOU, RHOV, RIC8B, RIGI, RILP, RIPOR1, RND3, RNF103, RNF103-CHMP3, RNF111, RNF115, RNF128, RNF138, RNF141, RNF144B, RNF187, RNF20, RNF217, RNF24, RNGTT, RNPEP, ROBO1, RPGRIP1, RPL12, RPL13A, RPL3, RPL38, RPL3L, RPL7A, RPS17, RPS18, RPS2, RPS21, RPS24, RPS6KA1, RPS6KA3, RRM2B, RTCA, RTL8A, RUBCNL, RUFY1, RUSC2, RUVBL2, RYK, RYR1, S100A13, S100A14, S100A16, S100A4, S100A7, SACK1D, SACK1F, SACM1L, SALL4, SAMD1, SAMHD1, SANBR, SASH1, SAXO6, SAYSD1, SBSN, SCCPDH, SCD, SCMH1, SCOC, SCRN1, SDCCAG8, SDHAF4, SDK2, SEC24A, SEH1L, SELENOI, SELENOM, SELENON, SEMA4D, SEMA6A, SEPHS2, SERPINB1, SERPINB6, SERPINB9, SERPING1, SERPINH1, SERPINI1, SESTD1, SETD4, SFR1, SFT2D1, SFXN3, SGK1, SGK2, SGMS1, SGPP2, SH3BP2, SH3BP5, SH3PXD2A, SH3PXD2B, SH3TC2, SH3YL1, SHCBP1, SHD, SHISA5, SHPK, SIAH1, SIRT2, SIRT3, SKIDA1, SLBP, SLC12A6, SLC12A8, SLC13A4, SLC16A12, SLC16A4, SLC1A3, SLC1A4, SLC1A5, SLC22A11, SLC22A15, SLC23A1, SLC24A2, SLC25A12, SLC25A15, SLC25A21, SLC25A33, SLC25A35, SLC25A4, SLC25A51, SLC26A2, SLC27A5, SLC27A6, SLC28A2, SLC29A1, SLC29A2, SLC29A3, SLC2A10, SLC2A4, SLC2A6, SLC2A8, SLC35B4, SLC35D1, SLC36A1, SLC38A2, SLC38A3, SLC38A6, SLC39A10, SLC39A13, SLC39A4, SLC39A6, SLC43A2, SLC52A3, SLC5A11, SLC5A5, SLC66A1, SLC6A19, SLC6A3, SLC6A4, SLC6A8, SLC75A1, SLC7A14, SLC7A7, SLC9A2, SLC9A7, SLC9D1, SLCO4A1, SMAD7, SMARCA1, SMARCD2, SMG8, SMIM13, SMIM29, SMIM3, SMIM5, SMPD1, SMPDL3B, SMYD3, SNIP1, SNRNP25, SNRPE, SNTB2, SNX17, SNX29, SOAT1, SOHLH2, SORBS1, SORCS2, SOWAHC, SP100, SP110, SP4, SP6, SPAG16, SPANXN5, SPATA13, SPATA9, SPATS2L, SPDEF, SPHK1, SPICE1, SPIDR, SPMIP8, SPRY2, SPRYD3, SPTBN1, SPTY2D1, SQSTM1, SRCIN1, SRGAP1, SRGAP2, SRGAP2C, SRM, SRPK1, SSBP2, ST3GAL2, STAG3, STARD9, STAT4, STAT6, STC2, STEAP4, STK17A, STK17B, STMN1, STOML1, STON2, STRADB, STX11, STXBP5, STYK1, STYXL1, SULT2B1, SUN3, SURF6, SUSD1, SUV39H2, SVEP1, SYDE1, SYN3, SYNCRIP, SYNE1, SYNJ2, SYNJ2BP, SYNPO2L, SYPL2, SYT1, SYT17, SYTL1, SYTL3, TAB1, TAB3, TACC1, TAF1A, TAF4B, TAF9B, TAP1, TAP2, TAPBP, TBC1D25, TBC1D26, TBC1D30, TBC1D4, TBC1D5, TCAF2, TCEA1, TCEA2, TCEA3, TCEAL1, TCEAL4, TCHHL1, TCHP, TCIM, TCIRG1, TCTN3, TDRD7, TEAD1, TENM1, TENT4B, TENT5B, TET1, TET2, TEX14, TFEC, TFPI2, TFRC, TGFBR1, TGM1, TGM2, THEM4, THRSP, THSD4, THSD7A, TIAM1, TIFA, TIMM8A, TIMP1, TIMP3, TIPARP, TIPIN, TIRAP, TJAP1, TJP1, TK2, TKFC, TLCD1, TLE2, TLN1, TLN2, TLR7, TM7SF2, TM9SF3, TMC3, TMC4, TMC6, TMCO4, TMEM106A, TMEM109, TMEM125, TMEM129, TMEM140, TMEM14A, TMEM150A, TMEM164, TMEM200A, TMEM223, TMEM237, TMEM255B, TMEM54, TMEM9, TMEM91, TMPRSS2, TMSB4X, TMX3, TNF, TNFAIP2, TNFRSF10C, TNFRSF10D, TNFRSF12A, TNFRSF1B, TNFRSF21, TNFRSF25, TNS1, TNS4, TNXB, TOP1MT, TP53I11, TP53I3, TPGS2, TPM1, TPM2, TPST1, TRABD2A, TRAFD1, TRAPPC9, TREM1, TREML2, TRIB1, TRIB3, TRIM13, TRIM22, TRIM24, TRIM6, TRIM68, TRIM8, TRIO, TRIOBP, TRIP13, TRMT1, TRMT10A, TRMT10B, TRNAU1AP, TRPM4, TRPV2, TRPV3, TRPV6, TSC22D3, TSEN54, TSKU, TSPAN17, TTC14, TTC21B, TTC23, TTC39C, TTC8, TTN, TTPA, TTPAL, TUBA4A, TUBB2A, TUBG2, TUBGCP3, TULP1, TUT4, TXNRD2, TYRO3, UBALD2, UBE2W, UBR3, UGT1A6, UGT1A7, UHRF1, UIMC1, UNC13C, UNC93A, UNG, UPK1B, UPP1, UROD, USP11, USP32, UTP20, VAMP4, VAMP5, VAV2, VGLL4, VIPR1, VMA22, VPS36, VRK2, VSIG2, VWA5A, WARS1, WDFY2, WDR25, WDR4, WDR41, WDR62, WDR64, WDR89, WDSUB1, WDTC1, WEE1, WHRN, WIPF1, WNK3, WNT10B, WNT5A, WNT7A, WWC3, WWTR1, XG, XKRX, XPA, XPC, XPR1, XRCC2, XYLT2, YEATS2, YJU2, YJU2B, YPEL4, YRDC, ZBED4, ZBTB39, ZBTB48, ZC2HC1C, ZC3H7A, ZCRB1, ZDHHC14, ZDHHC21, ZFAT, ZFHX3, ZFP36, ZFP57, ZFP64, ZFP90, ZFTA, ZFX, ZHX1, ZIK1, ZKSCAN3, ZMPSTE24, ZNF114, ZNF121, ZNF133, ZNF134, ZNF19, ZNF197, ZNF221, ZNF280D, ZNF292, ZNF302, ZNF304, ZNF318, ZNF329, ZNF331, ZNF333, ZNF354A, ZNF391, ZNF423, ZNF436, ZNF449, ZNF488, ZNF530, ZNF551, ZNF556, ZNF560, ZNF569, ZNF595, ZNF597, ZNF605, ZNF616, ZNF641, ZNF652, ZNF667, ZNF674, ZNF714, ZNF750, ZNF765, ZNF813, ZNF823, ZNF836, ZNF845, ZNF850, ZNF91, ZP4, ZRANB1, ZSCAN26, ZSCAN30, ZYX
